Paper: PMC5838966
Source: Rummagene, which extracts columns of genes from supplementary tables. Genes are given as human symbols even where the study used another organism, and not in the table's order.

Column: 12918_2018_555_MOESM2_ESM.xlsx-Table_S1-Unnamed_2
Caption: in terms of the five marker proteins. They are listed in the Additional file **2**  Table S1. The 37 characterized therapeutic targets. Table S2. The enriched GO terms and KEGG pathways. Table S3. Hypergeometric test with gold standard from CTD. (XLSX 19 kb)
Genes (37): CDKL5, PAK1, IGF1R, PPP2CB, IL13RA2, NUAK1, PRKCD, ROCK1, MAP3K3, ROCK2, SRPK2, DUSP8, PXK, LEPR, MAP4K2, PPP2R3B, PTPRS, PIK3R1, IL3RA, TLR4, RPS6KA1, PBK, CAMKK1, IL6R, PPM1E, TNK2, RSKR, RRAS2, PAK3, STK38L, MPL, PPP2R1B, MAST1, BMPR1B, MAP4K1, ARAF, PTPN7
